Gene lists read by software from the paper's tables and supplementary files (Rummagene). Names were converted to human gene symbols, whatever the organism studied; row order is not kept.

Genes (1267): ABAT, ABCA2, ABCB9, ABHD2, ABL2, ABLIM1, ABLIM2, ABR, ACBD7, ACER3, ACO2, ACOT6, ACOX1, ACSBG1, ACSL1, ACSL3, ACTN1, ACTN4, ACYP2, ADAM23, ADAMTS4, ADAMTS9, ADCY5, ADCY9, ADD1, ADGRB3, ADGRL3, ADK, ADNP, AEBP2, AFF4, AFG2A, AGFG2, AHCYL2, AHI1, AK3, AKAP11, AKAP6, ALDH4A1, ALDH7A1, ALG11, AMER3, AMZ2, ANAPC16, ANGEL1, ANK3, ANKLE2, ANKMY2, ANKRD11, ANKRD13C, ANKRD16, ANKRD17, ANKRD30BL, ANKRD36, ANKRD55, ANKS1B, ANO5, AP1S3, AP4S1, APC2, APCDD1, APOL1, APOL6, APP, APTX, ARB2A, ARHGAP21, ARHGAP26, ARHGAP44, ARHGAP5, ARID1B, ARID4B, ARIH1, ARIH2, ARL10, ARRB1, ARRDC1, ASAP2, ASB3, ASIC1, ASIC2, ASXL1, ASXL2, ATG13, ATG7, ATOSA, ATP1B3, ATP2A2, ATP2B1, ATP2B2, ATP2B3, ATP9A, ATPAF1, ATXN1, ATXN3, AUTS2, AVL9, AZIN1, B4GALT5, BANP, BAZ2B, BBS2, BBS7, BCAS3, BCAS4, BCL2L13, BCL2L2-PABPN1, BCO1, BDH1, BECN1, BICRA, BICRAL, BLCAP, BLTP3B, BMP8A, BMPR1A, BMPR2, BMS1, BRCA1, BRD4, BRI3, BTBD10, BTBD2, BTBD7, C11orf58, C17orf75, C19orf12, C1RL, C2CD5, C3, C3orf38, C4orf50, C6orf141, C6orf62, CACHD1, CACNA1A, CACNA1B, CACNA1C, CACNA1D, CACNA2D1, CACNA2D3, CACNB2, CACNB4, CADM2, CALN1, CAMK1D, CAMK2A, CAMK2B, CAMK4, CAMKK2, CAMSAP1, CAMTA1, CAPN9, CASP8, CASTOR2, CATSPERG, CBFA2T2, CCDC127, CCDC32, CCDC57, CCDC6, CCDC88C, CD22, CDC42BPA, CDC42BPB, CDH13, CDH18, CDH8, CDHR5, CDK17, CDKL1, CDR2, CDYL2, CELF1, CELF2, CELF4, CELF5, CENATAC, CEP164, CEP89, CERS4, CERS5, CERT1, CES4A, CFAP36, CFAP96, CGREF1, CHD9, CHIC1, CHKA, CHRNE, CHST11, CHST12, CIB2, CIT, CLASP1, CLASP2, CLCN7, CLDN12, CLIP1, CLNS1A, CLSTN3, CLVS2, CNBP, CNNM2, CNRIP1, CNTN1, CNTNAP3, COBL, COL26A1, COL27A1, COMT, COP1, COQ9, CORO2B, COX6C, CPLX1, CPPED1, CPSF2, CPT1C, CRLF3, CRYM, CSDE1, CSMD1, CSMD3, CSNK1G3, CSNK2A1, CSRP1, CTBP2, CTNNA2, CTNND2, CTSB, CUL5, CUX1, CWF19L1, CYP4F11, DAP3, DAPK1, DCLK2, DCUN1D1, DDX1, DDX24, DDX46, DDX6, DEAF1, DENND5B, DESI1, DFFA, DGKB, DGKH, DGKI, DHRS4L2, DIP2C, DLC1, DLGAP1, DLGAP2, DMAC2L, DMTF1, DNAAF11, DNAAF9, DNAH11, DNAJC24, DNAJC5, DNM2, DNMT3A, DOCK3, DOK7, DPF1, DPH1, DPP10, DPP6, DPY19L2, DPYD, DPYSL5, DR1, DRAXIN, DRD2, DST, DTNA, DUOX1, DUX4, DYNC1I2, DZIP1, E2F3, EFCAB11, EFCAB13, EFR3B, EHMT1, EIF2AK2, EIF2B1, EIF4G3, EIF5A, ELAVL3, ELF2, ELK4, ELP2, EML1, EMSY, ENOSF1, ENSA, ENTREP1, EPB41, EPHA6, EPN2, EPS15, EPS15L1, ERBB4, ERC1, ESYT2, ETFDH, EVL, EXD2, EXOC5, EXOG, EXOSC2, EXPH5, FADS6, FAM120AOS, FAM153A, FAM163B, FAM168B, FAM171A1, FAM219A, FAM227A, FANCD2, FARSB, FASTKD1, FAT3, FBXL17, FBXO11, FBXO16, FBXO2, FBXO28, FBXO34, FBXO42, FBXO44, FBXW8, FECH, FEM1A, FEZ1, FGF14, FKBP5, FKRP, FLNB, FLOT2, FLRT2, FMNL1, FNBP1, FNDC3A, FOCAD, FOXK1, FOXO1, FOXRED2, FRAS1, FRMD4A, FRMD5, FRRS1L, FSTL4, FTO, FUT9, FZD3, GABRB1, GABRB3, GAD1, GAD2, GALNT17, GALNT7, GAMT, GAS7, GASK1A, GCNT1, GDAP1, GFOD2, GGA2, GIGYF1, GIGYF2, GINS1, GIPC1, GIPC2, GJC1, GLG1, GLRX3, GM2A, GNA13, GNAL, GNAQ, GNB1, GNG7, GNL3L, GOLGA3, GOLGA4, GOLM2, GPALPP1, GPBP1L1, GPC5, GPCPD1, GPHN, GPI, GPM6A, GPR135, GPR155, GRAMD2B, GRB10, GRB2, GRID1, GRID2, GRIK2, GRIK5, GRIP1, GRK4, GRM5, GRM7, GSPT1, GSR, GSTO1, GSTO2, GTF2H1, GTF2I, GTF2IRD1, GTF3C1, H2AC6, H4C8, H6PD, HADHA, HARS1, HDLBP, HECTD4, HELZ2, HERC1, HERC4, HGSNAT, HIC2, HIPK4, HLF, HM13, HNRNPC, HOMER1, HPSE2, HS1BP3, HS6ST1, HSP90AB1, HSPA12A, HSPA4L, HSPA9, HTR1D, HTR2C, HYCC2, ICA1L, IFNAR1, IFT22, IGF1R, IKZF2, ILKAP, INIP, INPP5B, INPP5F, INTS11, INTS8, IP6K2, IQCJ-SCHIP1, IQSEC1, IRAK1BP1, IST1, ITCH, ITFG1, ITGAM, JAK1, JAK2, JCAD, JMJD1C, JMY, KANSL1, KANSL1L, KANSL3, KANTR, KAT6A, KAT6B, KATNBL1, KAZN, KCNAB1, KCNB1, KCND2, KCNH4, KCNIP2, KCNIP4, KCNK2, KCNQ5, KCTD1, KCTD12, KCTD13, KCTD8, KIAA0040, KIAA0319L, KIAA0753, KIAA0930, KIAA1143, KIAA1586, KIAA1755, KIF1B, KLHL21, KLHL23, KLHL24, KLHL3, KMT2E, KRABD2, KSR2, L2HGDH, LAMP2, LARGE1, LARP4B, LATS1, LCMT1, LDB2, LDLRAD4, LHFPL3, LILRB2, LINC02210-CRHR1, LINS1, LIPA, LMF1, LONP2, LPP, LRCH3, LRP1B, LRP2BP, LRPAP1, LRRC34, LRRC37A3, LRRC43, LRRC7, LRRFIP2, LRRTM4, LSAMP, LSM14A, LUC7L, LUC7L3, LYPD5, LYST, LZTS2, MACF1, MACO1, MACROD2, MAGI2, MAP2K5, MAP3K10, MAP3K2, MAP3K5, MAP7, MAPK1IP1L, MAPK4, MAPKAPK5, MARCHF1, MARCHF7, MARK3, MAST3, MBNL1, MBNL2, MBOAT7, MBTD1, MC1R, MCCC1, MDGA2, ME3, MEAF6, MED13, MED15, MED4, MEIS2, METTL14, METTL23, METTL6, MFSD11, MFSD12, MGAT5B, MGST1, MICA, MICAL3, MINDY2, MKNK1, MLLT10, MLLT3, MMD2, MNAT1, MOBP, MON2, MORF4L1, MORN1, MOSMO, MPHOSPH8, MROH1, MRPS33, MSH2, MSL1, MSRA, MTCH2, MTCP1, MTMR3, MTUS1, MTX2, MUC6, MVB12A, MXRA7, MYO10, MYO5A, MYO6, MYT1L, N4BP2L2, NAA16, NAA25, NALCN, NALF1, NAP1L1, NAPEPLD, NAV2, NBAS, NBPF14, NCAM2, NCKAP1, NCKIPSD, NCOA1, NCOR2, NDUFAF1, NDUFAF5, NDUFS1, NEBL, NECAB1, NECTIN1, NEDD4L, NEGR1, NEIL1, NEO1, NEU1, NF1, NFAT5, NFATC2IP, NFKB1, NFX1, NIN, NKAP, NKX2-2, NLRC5, NMD3, NME5, NMNAT2, NMRAL1, NOP14, NOP58, NOVA2, NOXRED1, NPAS2, NPAS3, NPEPPS, NPIPA1, NPIPB4, NPLOC4, NPRL3, NRF1, NRG3, NRP2, NRXN2, NRXN3, NSD1, NSD3, NSG2, NTRK3, NUDCD3, NUDT13, NUMB, NUP210L, NUP42, NUP43, NXPE3, OGA, OGDHL, OGFOD3, OPRD1, ORAI2, OSBP2, OSBPL2, OTUD7B, OXA1L, P2RX6, PAAF1, PABIR3, PABPC4, PACS1, PAFAH1B1, PAICS, PAM, PANK2, PAPLN, PAQR3, PATJ, PCDH10, PCDH11X, PCDH9, PCDHB9, PCIF1, PCK1, PCLO, PCM1, PCMTD1, PCNX2, PCNX4, PCSK2, PCSK7, PDE10A, PDE4D, PDE7B, PDIA6, PDS5A, PDZD2, PEX1, PFKP, PGAM5, PGAP6, PGBD5, PGK1, PHACTR1, PHC3, PHF21A, PHLDB3, PI4KA, PIAS1, PIAS2, PICALM, PIK3CB, PIKFYVE, PIP4K2A, PIP5K1A, PITPNC1, PKD1, PKD2, PKNOX1, PKP4, PLA2G4C, PLAGL1, PLCB1, PLEKHA5, PLPP4, PLXNA2, PMM2, PNISR, POC1B, POLK, POLR2F, POLR3A, POM121, POM121C, POR, POU6F1, PPIL6, PPM1K, PPP1CA, PPP1R12C, PPP1R16B, PPP2R2B, PPP2R2C, PPP2R5C, PPP3CA, PPP4R3B, PPP6R2, PPP6R3, PRADC1, PRAG1, PRB2, PRKACB, PRKAG2, PRKAR2B, PRKCH, PRKCSH, PRKCZ, PRKN, PRKRA, PRPF4, PRPSAP1, PRR14L, PRRX1, PRSS22, PRSS23, PRXL2A, PSEN1, PSIP1, PSMD12, PSMD3, PSMG4, PSPH, PTCD3, PTEN, PTGES3, PTK2, PTPN5, PTPRG, PTPRM, PTPRN2, PUM3, PURG, PUS1, PXMP4, QDPR, QKI, QTRT1, R3HDM1, R3HDM2, RAB10, RAB11FIP3, RAB11FIP4, RAB1A, RAB2A, RAB3GAP1, RAB40C, RAB6A, RAB7A, RABGAP1L, RABL2A, RAD54L2, RAD9A, RAF1, RAI1, RALGAPA1, RALYL, RAMP1, RANBP2, RANBP3L, RANBP9, RAP1B, RAP1GAP, RAPGEF1, RAPGEF5, RASAL2, RASGEF1B, RASSF1, RB1CC1, RBBP9, RBFOX1, RBFOX3, RBM14-RBM4, RBM23, RBM3, RBM4, RBM48, RBM6, RBM8A, RBMX, RBSN, RC3H1, RC3H2, RCBTB1, RDH13, RELCH, RERE, RETREG3, RFC5, RFX1, RFX2, RFX3, RFXAP, RGN, RGS20, RGS7, RGS9, RHBDD3, RHBDL2, RHOA, RHOQ, RHOT1, RIC8B, RILPL1, RIMS2, RIN2, RINL, RMI1, RNASEH2B, RNF111, RNF114, RNF115, RNF149, RNF157, RNF180, RNF34, RNF41, ROBO1, ROCK2, RORA, RPAIN, RPAP2, RPE, RPL27A, RPL30, RPL37A, RPP14, RPP30, RPRD2, RPS6KA2, RSPH14, RSPH3, RSPRY1, RSRP1, RTN3, RUFY1, RUFY3, RYR2, RYR3, S100PBP, SACM1L, SAFB2, SAMD12, SCAF8, SCAMP1, SCARB1, SCD5, SCIMP, SCN8A, SDE2, SEC14L1, SEC14L5, SEC61A2, SELENOO, SENP6, SEPTIN11, SEPTIN2, SERHL2, SETD2, SF3B3, SFI1, SGCE, SGIP1, SGK1, SGMS1, SGSM1, SH2B1, SH3GL3, SH3RF2, SH3TC2, SHANK2, SHISA9, SHOC1, SHPRH, SIK3, SIL1, SIN3B, SIPA1L1, SKI, SLC12A8, SLC14A1, SLC16A10, SLC1A3, SLC20A2, SLC22A23, SLC22A4, SLC23A2, SLC24A2, SLC24A4, SLC25A16, SLC25A29, SLC25A3, SLC25A40, SLC25A53, SLC30A4, SLC35B4, SLC35D4, SLC35E3, SLC35F3, SLC35F5, SLC38A11, SLC39A10, SLC39A11, SLC43A2, SLC44A1, SLC44A2, SLC4A7, SLC66A1, SLC7A11, SLC8A1, SLC9A6, SLF1, SLIT3, SMAD2, SMAP2, SMARCA4, SMPD3, SMU1, SMYD3, SNRPD1, SNRPN, SNTA1, SNTG1, SNX1, SNX14, SOBP, SORBS1, SORBS2, SORCS1, SORCS2, SP140L, SPAG9, SPARCL1, SPDYA, SPDYE1, SPDYE5, SPG11, SPG7, SPIDR, SPIN1, SPPL2B, SPTAN1, SPTBN2, SPTBN4, SQSTM1, SRFBP1, SRGAP1, SRPK1, SRPK2, SRSF3, SSH2, ST3GAL2, STAG3, STARD3, STAT3, STMN4, STRN, STX2, STX5, STX7, STXBP1, STXBP5, STXBP5L, STXBP6, STYXL1, SUPV3L1, SV2C, SVIP, SYAP1, SYMPK, SYNDIG1L, SYNGR1, SYNPO, SYNPO2, SYP, SYT1, TAB1, TAB2, TAF15, TAF1D, TANC2, TANGO2, TANK, TASOR, TBC1D5, TBCA, TBCD, TBL1XR1, TCTN2, TEF, TENM2, TERF2IP, TESC, TEX26, TF, TFCP2, TFCP2L1, THBS4, THOC5, THRA, TIAL1, TIAM2, TJP1, TKT, TLK1, TLK2, TM2D1, TM7SF3, TMCO4, TMEM120B, TMEM131, TMEM14A, TMEM178B, TMEM209, TMEM260, TMOD1, TMOD3, TMPRSS5, TMPRSS6, TMT1A, TMTC1, TNRC18, TNRC6A, TNRC6B, TNXB, TOB2, TOM1L2, TOP1, TOP6BL, TP53, TPCN1, TPD52L2, TPST1, TRAPPC5, TRIM33, TRIP12, TRMT61B, TRPM2, TSC1, TSC22D1, TSC22D2, TSG101, TSGA10, TSLIG1, TSLIG3C, TSNARE1, TSSK6, TTC17, TTC3, TTC5, TTLL11, TTLL3, TTYH1, TUT4, TVP23A, UBAP1, UBC, UBE2D2, UBE2E2, UBE2K, UBE2R2, UBE3C, UBE4B, UBN2, UBR1, UBR3, UBR5, UBXN2B, UGCG, UGGT2, UNC79, UNC80, UQCC1, UQCRC2, URGCP, USH1C, USP14, USP25, USP31, USP33, USP34, USP47, USP9Y, UTP23, VAC14, VAT1L, VEZF1, VIPR1, VOPP1, VPS13A, VPS13C, VPS35L, VPS51, VPS53, VPS8, VPS9D1, WAC, WBP1L, WDFY3, WDR20, WDR26, WDR7, WDR70, WDR88, WFIKKN1, WIPF2, WNK1, WNK2, WRNIP1, XIAP, XKR6, XPNPEP3, XPO1, XPO7, XTBD1, XXYLT1, YAE1, YEATS2, YIPF4, YLPM1, YPEL1, YPEL2, YY1AP1, ZBTB1, ZBTB4, ZBTB7A, ZC3H4, ZCCHC7, ZDHHC11, ZDHHC11B, ZDHHC20, ZER1, ZFAND5, ZFP90, ZKSCAN1, ZMAT4, ZMYM2, ZMYND8, ZNF101, ZNF121, ZNF133, ZNF138, ZNF148, ZNF155, ZNF169, ZNF235, ZNF25, ZNF254, ZNF268, ZNF273, ZNF277, ZNF283, ZNF292, ZNF318, ZNF333, ZNF33A, ZNF33B, ZNF346, ZNF385B, ZNF404, ZNF44, ZNF445, ZNF480, ZNF483, ZNF493, ZNF497, ZNF506, ZNF518A, ZNF518B, ZNF527, ZNF529, ZNF532, ZNF540, ZNF557, ZNF568, ZNF583, ZNF620, ZNF623, ZNF626, ZNF639, ZNF680, ZNF706, ZNF708, ZNF710, ZNF717, ZNF721, ZNF737, ZNF782, ZNF790, ZNF793, ZNF814, ZNF83, ZNF84, ZNF852, ZNF888, ZNF891, ZNF98, ZNG1E, ZNG1F, ZSCAN18, ZSCAN5A, ZSWIM6, ZSWIM7
Column: ALZ-21-e70452-s002.xlsx-Table_S8-Unnamed_6

Genes (1125): AAK1, ABCA9, ABR, ABTB1, ABTB2, ACACB, ACBD4, ACBD7, ACO2, ACOT11, ACOT8, ACOT9, ACSL1, ACTB, ACTN4, ACTR3, ACYP2, ADAMTS4, ADAR, ADARB2, ADCY2, ADGB, ADGRB3, ADIPOR2, ADRA1A, AFG2A, AFMID, AFTPH, AGAP1, AGFG1, AGO1, AGO3, AHCYL2, AHI1, AHNAK, AHNAK2, AK3, AKAP6, AKR1C1, AKR1C2, AKR1C4, ALDH1L1, ALDH2, ALDH7A1, ALG9, ALMS1, AMY2A, ANAPC16, ANAPC5, ANK3, ANKDD1A, ANKRD13D, ANKRD30BL, ANKRD36, ANKRD36B, ANKRD9, ANKS1B, ANLN, ANXA5, AP1M1, AP4S1, APBA3, APLP1, APOL1, APOOL, AQP4, ARHGAP17, ARHGAP26, ARHGAP5, ARHGEF2, ARHGEF6, ARHGEF7, ARHGEF9, ARL15, ARL17A, ARL17B, ARL8A, ARMC2, ARMH4, ASB3, ASCL1, ASH2L, ASIC2, ASPDH, ATAD3A, ATAD3B, ATF7IP, ATN1, ATP13A4, ATP1A2, ATP5MK, ATP6AP1, ATRNL1, ATXN1, B3GLCT, B3GNT3, BAZ2B, BBIP1, BBOF1, BCAS3, BCAS4, BCAT2, BCL10, BCORL1, BCR, BFAR, BICRAL, BIN3, BIRC3, BMP8A, BMPR1A, BORCS5, BRI3BP, BRINP3, BRWD1, BTBD8, BTD, BTF3, BTN3A2, BTN3A3, C11orf58, C12orf76, C15orf61, C18orf32, C19orf12, C1orf52, C21orf91, C22orf23, C2orf80, C6orf136, C8orf44-SGK3, CA2, CABP1, CACNA1B, CACNA2D1, CACNG5, CADM1, CADM2, CADPS, CALCOCO2, CALR, CARD8, CASC3, CATSPER2, CAVIN1, CC2D1B, CCDC124, CCDC180, CCDC28A, CCDC57, CCDC66, CCDC88A, CCDC90B, CCDC92, CCM2, CCN2, CCSER1, CCT8, CD109, CD22, CD44, CD63, CD82, CDC14B, CDC34, CDC42, CDC42SE1, CDH13, CDH20, CDK11B, CDK18, CDK2AP2, CDKL5, CELA2B, CELF4, CENPC, CENPE, CEP78, CERCAM, CERS4, CERS5, CFAP70, CFHR1, CFHR3, CHAF1B, CHFR, CHKA, CHMP6, CHPT1, CHST6, CIAO1, CLASP2, CLCN7, CLIP4, CLK1, CLMN, CLPB, CLU, CMBL, CNDP1, CNDP2, COLEC12, COLGALT1, COPG2, CORO1C, COX7B, CPEB4, CPM, CPNE2, CR1L, CREBBP, CREM, CRIPT, CRLF3, CROCC, CSAD, CSGALNACT1, CSMD1, CSNK2A2, CSPG5, CSRNP3, CTBP1, CTNNA2, CTNND2, CTSS, CUX1, CWF19L1, CYB5A, CYP20A1, CYP24A1, CYP4F11, CYP4F3, CYTH1, CZIB, DACH1, DACH2, DAP3, DBT, DCLK2, DCLRE1C, DDB1, DDHD2, DDX3X, DDX46, DDX52, DESI1, DHRS4, DHRS4L2, DHX16, DHX58, DIP2B, DLC1, DLG2, DLG4, DNAAF9, DNAH2, DNAJB6, DNAJC28, DNM1, DOT1L, DPY19L2, DPYSL2, DRG1, DSTN, DTWD2, DTX2, DUSP1, DUSP16, DYNC1H1, DYNLL1, ECE1, EEA1, EEF1A2, EFCAB6, EIF3K, EIF4G3, EIF4H, ELAVL3, ELN, EMC10, ENTPD5, EPPK1, ERBIN, ERCC3, ESYT2, EVI5, EXOC3, EXOG, EXOSC2, EZR, FADS2, FAHD2A, FAM107A, FAM120B, FAM131A, FAM171A1, FAM171B, FAM20B, FAM222B, FAM86B1, FAM86B2, FAN1, FASTKD2, FBRSL1, FBXL16, FBXO2, FBXO44, FBXO7, FCGR3A, FCHO1, FEM1A, FER, FEZ2, FGF14, FKBP4, FKBP5, FKBP8, FKTN, FMNL2, FMO5, FN3K, FPGS, FRAT1, FRAT2, FRMD5, FRRS1L, FRYL, FUT2, FUT9, FXR1, FZD3, GABBR1, GABRA2, GALM, GAREM2, GART, GATD1, GBP1, GBP3, GCC2, GCNT1, GDPD1, GEMIN6, GFAP, GFM1, GGCX, GIMAP5, GIPC1, GIPC2, GIT1, GJC1, GK5, GLRA1, GLTP, GLUL, GNAI3, GNAS, GNB4, GNG7, GNL3L, GNPTG, GOLGA6L10, GOLGA8J, GOLGA8R, GPALPP1, GPAT2, GPATCH2L, GPM6B, GPN2, GPNMB, GPRC5A, GPRC5B, GRAMD1B, GRAMD2B, GRIA2, GRIA4, GRK2, GSN, GSTM5, GSTP1, GTF2H2, GTF2H3, GTF2I, GTF2IRD2, GTF2IRD2B, GXYLT2, H2AC6, H2BC3, H2BC4, H3-3B, HAVCR2, HBD, HBP1, HERC2, HERC6, HIC2, HIF3A, HINT3, HIP1, HLA-A, HLA-B, HLA-DPB1, HLA-DQA2, HLA-DRB5, HLA-G, HNRNPA1, HNRNPA2B1, HNRNPCL1, HNRNPCL2, HNRNPCL3, HNRNPD, HNRNPH3, HNRNPU, HP1BP3, HPN, HSD17B4, HSF1, HSP90AA1, HSP90AB1, HSPA4, HSPA4L, HSPD1, HSPH1, IBA57, ICA1, ICA1L, ICMT, ID2, ID3, IFI16, IFITM2, IFNGR2, IGF1R, IGLL1, IL1RAPL1, IL3RA, ING5, INO80, INPP4A, IQCK, IST1, ITGA10, ITPK1, ITPRIPL2, JADE1, JAK2, JOSD1, KANTR, KATNAL1, KATNIP, KBTBD6, KCNA5, KCNAB1, KCNC4, KCNIP4, KCNN3, KCNQ2, KHDC1, KIAA0319L, KIAA1217, KIAA1328, KIAA1755, KIAA1958, KIF1A, KIF1B, KIF4A, KLC1, KLC2, KLF15, KLHL11, KLHL2, KLHL32, KRABD2, L3MBTL2, LAIR1, LAIR2, LAMP2, LARGE1, LCA5, LDB3, LGALS8, LIMCH1, LINC02210-CRHR1, LNPK, LPAR5, LRCH3, LRP4, LRP8, LRPAP1, LRRC1, LSAMP, LSM12, LYN, LYSMD2, MACF1, MAG, MAGI2, MAN1B1, MAN2A1, MAOB, MAP2, MAP2K2, MAP3K10, MAP3K13, MAP3K5, MAP4K4, MAP4K5, MAP7, MAPK4, MAPK6, MAPK8, MAPKAPK2, MAPRE2, MARCHF6, MARCHF7, MARK3, MAX, MBOAT7, MBP, MCCC1, MCCC2, MCF2L, MCUR1, MDC1, MDGA2, MDN1, MED12, MEIOB, MERTK, METRN, METTL14, METTL4, METTL6, MFSD11, MFSD2A, MGAT5B, MGLL, MICB, MILR1, MKLN1, MLF2, MLXIPL, MMP17, MOBP, MOG, MON2, MORF4L1, MPEG1, MPHOSPH8, MPND, MPPE1, MRPL20, MRPL50, MRPS15, MRPS16, MRPS30, MRPS5, MRPS9, MS4A6A, MS4A6E, MSANTD2, MSI2, MSTO1, MT1F, MT1G, MTARC2, MTCH2, MTF2, MTHFD1, MTMR10, MTMR3, MTX1, MTX2, MUC20, MYL12A, MYLK, MYO15A, MYO5A, MYRIP, MZF1, N4BP2L1, NALF1, NAPRT, NAV1, NBPF11, NBPF12, NCAM1, NCAM2, NCOA1, NDUFAB1, NDUFAF6, NDUFB3, NDUFB7, NDUFS1, NDUFS7, NDUFV3, NEFM, NF1, NFASC, NFIB, NGEF, NIPSNAP3B, NKAP, NKTR, NOL4L, NOL9, NOM1, NPIPA1, NPIPA9, NPIPB13, NPIPB4, NPM2, NRBP1, NRG3, NRXN1, NRXN3, NSUN5, NT5C2, NUP188, NUP98, NUTF2, OCIAD1, OPRD1, ORAI2, OSBPL1A, OSBPL9, OSGEP, PAAF1, PABIR3, PACSIN1, PADI2, PAFAH1B1, PAG1, PALM, PANK2, PANX3, PAPOLA, PARD6G, PARP4, PARVA, PCBD2, PCBP2, PCDH9, PCDHB11, PCDHB2, PCDHGA1, PCNX2, PCOLCE2, PDE4DIP, PDE5A, PDGFRB, PDK4, PDP2, PDPK1, PDXDC1, PDZRN4, PECAM1, PFKP, PGGT1B, PHACTR1, PHACTR3, PHAF1, PHAX, PHC3, PHGDH, PHTF1, PHYHD1, PHYHIPL, PHYKPL, PIAS4, PIGA, PIK3CB, PILRA, PILRB, PIR, PITPNC1, PITPNM3, PKN3, PLA2G4C, PLA2G4D, PLAC9, PLAUR, PLD3, PLEC, PLIN4, POGZ, POLR1A, POLR2E, POLR2F, POLR2H, POM121, POPDC1, PPA2, PPIA, PPID, PPM1K, PPP1CB, PPP1R21, PPP2R5D, PPP3CB, PRDM16, PRELP, PREPL, PREX2, PRKCD, PRKRIP1, PRPSAP1, PRSS51, PSD2, PSMB2, PSMB5, PSPC1, PSPH, PTMS, PTPN4, PUS1, PWWP3A, PXMP4, PXN, PYROXD1, QDPR, R3HDM2, RAB11FIP3, RAB11FIP5, RAB14, RAB28, RAB2B, RAB31, RAB3B, RAB3D, RAB3GAP1, RAB40B, RACK1, RAD52, RAF1, RAMP2, RANBP2, RANBP3L, RANGAP1, RAP1GAP, RAP2B, RASSF1, RASSF2, RASSF4, RBBP4, RBM14-RBM4, RBM26, RBM39, RBM48, RCBTB1, RCSD1, REPS2, RERE, REV1, RFPL1, RFPL2, RFTN2, RGCC, RGMA, RGPD2, RGPD4, RGR, RHBDD2, RILPL2, RIMKLB, RIOK3, RNF115, RNF125, RNF130, RNF157, RNF19A, RNF41, RNFT2, ROCK2, RPAIN, RPAP2, RPL10A, RPL28, RPL38, RPP30, RPS13, RPS19, RPS29, RPS7, RRAGC, RRBP1, RRP7A, RSBN1L, RSPRY1, RSRC1, RTL8B, RUFY1, RUFY3, RWDD1, S100B, S100PBP, SAFB, SANBR, SASH1, SBF2, SBNO1, SCN1A, SCN2A, SCO1, SDF4, SEC14L5, SEC14L6, SEC62, SELENOP, SEMA3B, SEMA4B, SENP6, SEPTIN14, SEPTIN2, SEPTIN7, SERHL2, SERP2, SERTM1, SF3B1, SF3B3, SFRP4, SFXN1, SGIP1, SGK1, SGK2, SH3BP2, SH3BP5L, SHE, SIK3, SIPA1L1, SIRAL2, SIRPA, SIRPG, SIRT2, SKP1, SLC16A7, SLC25A12, SLC25A3, SLC25A33, SLC25A36, SLC26A2, SLC2A1, SLC2A14, SLC30A4, SLC35D4, SLC35E2B, SLC37A1, SLC38A2, SLC38A6, SLC3A2, SLC44A1, SLC5A11, SLC5A4, SLC8A2, SLC9A3, SLC9A5, SLCO1A2, SLCO4A1, SLITRK5, SMAD9, SMDT1, SMG1, SMPD4, SNAI3, SNRNP35, SNX21, SNX6, SORBS1, SORBS2, SORT1, SOS2, SPAG16, SPAG9, SPART, SPC24, SPDYE17, SPDYE5, SPECC1, SPI1, SPOCK1, SPOCK3, SPTBN4, SRC, SRCIN1, SREBF2, SRFBP1, SRI, SRSF3, SSTR2, ST13, ST3GAL5, ST6GALNAC4, ST8SIA1, ST8SIA6, STAT3, STAT5A, STAU1, STIP1, STK11, STK39, STK40, STMN3, SUGT1, SUMO1, SUMO2, SYBU, SYN3, SYP, SYT1, SYT11, TAF13, TAF6, TAF8, TAPBP, TBC1D1, TBC1D10B, TBC1D17, TBCB, TBL1XR1, TCEA3, TCP11L1, TERF2IP, TEX10, TFCP2, TFDP2, TFE3, TGM2, THNSL2, THOC5, THY1, TIAL1, TIMM8A, TIMP2, TINAGL1, TIPARP, TLCD2, TLE1, TLK2, TM9SF3, TM9SF4, TMC7, TMCO4, TMEM106B, TMEM131, TMEM144, TMEM14C, TMEM165, TMEM175, TMEM18, TMEM182, TMEM184B, TMEM220, TMEM235, TMEM33, TMEM63A, TMOD3, TNRC6B, TNXB, TOM1L2, TOMM40, TOP1MT, TOR1A, TOR1B, TOX, TPD52L2, TPM4, TPPP, TPT1, TRAF6, TRAPPC4, TRAPPC5, TRIB2, TRIP11, TRMT2B, TRO, TRPM7, TSC22D2, TSPAN14, TSPAN4, TTBK2, TTL, TUBA8, TUBGCP2, TUFT1, TXNDC15, TYRO3, UBA1, UBE2B, UBE2D3, UBE4A, UBR3, UBXN7, UNC5C, UQCRB, USF3, USP11, USP33, USP34, USP47, USP54, VAPA, VAPB, VCAN, VIM, VOPP1, VPS29, VPS35L, VPS52, VPS53, VSIG10, WAC, WASHC2C, WDR17, WDR4, WDSUB1, WHRN, WSCD1, WWC3, XKR6, XPNPEP3, XPO1, YAE1, YEATS2, YIPF4, YJEFN3, YJU2B, YPEL1, YTHDC1, YY1AP1, ZBTB1, ZBTB7A, ZCCHC7, ZDHHC11, ZDHHC11B, ZER1, ZFAND3, ZFAND5, ZFHX2, ZFP57, ZFP62, ZFR2, ZFYVE16, ZFYVE21, ZKSCAN1, ZKSCAN4, ZMAT3, ZMYM2, ZNF107, ZNF117, ZNF121, ZNF135, ZNF138, ZNF141, ZNF155, ZNF212, ZNF221, ZNF224, ZNF225, ZNF226, ZNF230, ZNF234, ZNF254, ZNF282, ZNF320, ZNF345, ZNF347, ZNF350, ZNF383, ZNF416, ZNF426, ZNF431, ZNF432, ZNF44, ZNF45, ZNF460, ZNF480, ZNF486, ZNF525, ZNF529, ZNF534, ZNF562, ZNF573, ZNF586, ZNF598, ZNF600, ZNF610, ZNF611, ZNF613, ZNF626, ZNF639, ZNF66, ZNF69, ZNF701, ZNF706, ZNF714, ZNF717, ZNF721, ZNF726, ZNF730, ZNF732, ZNF736, ZNF737, ZNF763, ZNF765, ZNF771, ZNF774, ZNF780A, ZNF780B, ZNF805, ZNF813, ZNF83, ZNF836, ZNF845, ZNF846, ZNF852, ZNF888, ZNF891, ZNF91, ZNG1E, ZNRF1, ZNRF2, ZRSR2, ZSCAN1, ZSCAN25, ZXDB
Column: ALZ-21-e70452-s002.xlsx-Table_S9-Unnamed_6

Genes (946): ABCA10, ABCA5, ABHD2, ABLIM1, ABR, ACAD8, ACADM, ACER3, ACOT6, ACSL3, ACYP1, ACYP2, ADAM22, ADCY1, ADCY2, ADCY9, ADD1, ADGRL3, ADK, AEBP2, AFF4, AGBL4, AGFG1, AGO1, AHCYL2, AHI1, AK5, AKAP10, AKAP6, AKT3, ALCAM, ALDH1L1, AMZ2, ANAPC4, ANAPC7, ANK2, ANK3, ANKDD1A, ANKFY1, ANKH, ANKRA2, ANKRD11, ANKRD13C, ANKRD24, ANKRD30B, ANKRD42, ANXA9, AP2B1, AP4S1, APC, APOL6, APOOL, APP, APPL2, ARG2, ARHGAP21, ARHGAP26, ARHGAP32, ARHGAP35, ARID1A, ARID4B, ARIH1, ARL15, ARL17B, ARMC9, ARNT, ARRDC1, ASB3, ASIC2, ASTN1, ASXL1, ATE1, ATP6V0A1, ATP9B, ATPSCKMT, ATRNL1, ATXN1, ATXN2, AVL9, AZIN1, BAIAP2L2, BASP1, BDH1, BICRAL, BIRC2, BIRC6, BTBD10, BTBD2, BTBD3, C10orf90, C11orf58, C14orf132, C15orf40, C1orf159, C1orf52, C3orf38, C3orf49, CA5B, CABP1, CACNA1A, CACNA1B, CACNA2D1, CACNA2D3, CACNB2, CACNB4, CADPS, CADPS2, CAMK1D, CAMK2A, CAMKK2, CAMSAP2, CAPZB, CARMIL1, CBFA2T2, CBFB, CBLN2, CC2D2A, CCDC183, CCDC3, CCDC57, CCDC7, CCDC85A, CCDC88A, CCNI, CCNY, CCSER1, CCT4, CD22, CD93, CDC14B, CDC25B, CDC27, CDC40, CDC42BPA, CDH10, CDH20, CDH4, CDH9, CDK12, CDK14, CDR2, CELF2, CEMIP, CENATAC, CERS4, CERS5, CFAP36, CFAP70, CFLAR, CHD1, CHKA, CHST11, CHST6, CHSY3, CHTOP, CLASP1, CLASP2, CLCN3, CLHC1, CLIP1, CLSTN3, CMC1, CNKSR2, CNOT4, CNR1, CNTN1, CNTN3, CNTNAP2, COG7, COP1, COPB1, CPB2, CPE, CPEB3, CPLX1, CPSF6, CREB5, CRLF3, CSAD, CSGALNACT1, CSMD1, CSMD3, CSRP1, CTDSPL, CTNNA3, CTNND2, CUL1, CYP20A1, CYRIB, DCAF5, DCC, DCUN1D4, DDX46, DDX55, DENND4A, DENND5B, DFFA, DGKB, DGKG, DIDO1, DLC1, DLG2, DLGAP1, DLGAP2, DNAAF9, DNAH7, DNAJC5, DOCK3, DOP1A, DPP10, DPP6, DPYSL2, DSCAM, DSE, DYNC1I1, DYNC1I2, DYNC1LI1, ECHDC2, ECPAS, EFNA5, EIF4G3, ELMO1, ELOVL5, ELP2, EML6, EPB41, EPHX4, EPN2, ERBB4, ERBIN, ERC1, ERC2, ERCC4, ERMP1, EVI5, EXD3, EZR, FAF1, FAHD1, FAM120B, FAM13B, FAM168A, FAM168B, FAM171A1, FAM219A, FAM81A, FAT3, FAXC, FBXO11, FBXO42, FDFT1, FGF12, FGF14, FKBP5, FLRT2, FMN2, FMNL2, FN3K, FNTA, FOCAD, FOLH1, FOXO1, FOXO3, FOXRED2, FRMD4A, FRMD5, FRMPD4, FRRS1L, FYN, G3BP2, GABARAPL2, GABRA1, GALNT11, GALNT17, GALNT18, GALNT2, GANAB, GDAP1, GGA2, GGNBP2, GLG1, GNAO1, GNAQ, GNL3L, GNPTG, GOLGA4, GOLGA8N, GPATCH8, GPBP1L1, GPCPD1, GPHN, GPI, GPLD1, GPM6A, GPR85, GRAMD4, GRIA2, GRIA4, GRID2, GRIK2, GRIK5, GRIN2A, GRIP1, GRM3, GRM5, GSDMB, GSDME, GSK3B, GSTO1, GTPBP6, HAGH, HDAC5, HECTD4, HECW1, HECW2, HERC1, HERC4, HIF3A, HLA-A, HLA-DQA1, HLA-DRB5, HMGB1, HPS4, HS3ST4, HS6ST3, HSPA12A, HSPA4, ICA1L, IDH3A, IFT43, IGF1R, IL1RAPL1, IL3RA, IL6ST, ILF3, IMMP2L, INPP4B, INPP5B, INTS2, INTS8, IQCJ-SCHIP1, ITGA1, ITPKB, JAK1, JARID2, JMJD1C, KALRN, KANSL1, KANSL3, KAT6B, KAT8, KAZN, KCNB1, KCND2, KCNH7, KCNIP4, KCNK1, KCNMB4, KCNQ3, KCNQ5, KCTD20, KDM6A, KHDRBS2, KIAA0232, KIAA1586, KIF13A, KIF1B, KIRREL3, KLC1, KLHDC1, KLHL24, KLHL27, KMT2C, KMT2E, KPNA5, KRABD2, LARP4B, LATS1, LCA5, LCOR, LGI1, LHFPL6, LIMCH1, LIMD1, LIN52, LIN7C, LPGAT1, LRFN5, LRIG1, LRP1B, LRRC2, LRRC37A3, LRRC37B, LRRC4C, LRRC7, LRRFIP2, LRRK2, LRRTM4, LSAMP, LSM14A, LUC7L, LZIC, MACF1, MAGI1, MAGI2, MAGI3, MAN1C1, MAP2K1, MAP2K4, MAP3K10, MAP3K5, MAP7, MAPK10, MAPK4, MAPKBP1, MAPT, MARCHF1, MARK2, MARK3, MAVS, MBNL1, MBOAT2, MBTD1, MBTPS1, MCC, MCM3AP, MDGA2, MDM4, MED13L, MED21, MEF2A, MEF2C, MIA2, MICA, MICAL3, MICU3, MKLN1, MLH3, MLLT10, MLLT3, MLXIPL, MON2, MORC2, MORF4L1, MORN1, MPHOSPH9, MPV17, MRI1, MRPL17, MRPS30, MRTFA, MSANTD2, MSH2, MSI2, MSRA, MTDH, MTR, MTUS1, MTX2, MXD1, MYCBP2, MYH10, MYO5A, MYO9A, NAA16, NAA50, NALF1, NAP1L1, NAP1L4, NAPEPLD, NARF, NAV2, NAV3, NBAS, NBEA, NBPF20, NCAM1, NCAM2, NCBP3, NCKAP1, NCOA1, NCOR1, NDUFAF5, NEBL, NECAP2, NEGR1, NEK4, NELFA, NEMF, NEO1, NF1, NFE2L2, NFIB, NGLY1, NIF3L1, NISCH, NKAIN2, NKAIN3, NLGN1, NLK, NME5, NMNAT2, NPLOC4, NQO2, NR1D2, NR6A1, NRF1, NRG1, NRG3, NRSN1, NRXN1, NRXN2, NRXN3, NSD3, NTRK2, NUCB2, NUCKS1, NUDT4, NUFIP2, NUMB, OAZ2, OLA1, OPCML, OPHN1, OPRL1, OSBPL1A, OSBPL8, OSTF1, OTUD4, OTUD7A, OXR1, PABPC1, PAFAH1B1, PAN3, PANK2, PAPOLA, PAXBP1, PBX1, PCCA, PCDH9, PCF11, PDCL, PDE1A, PDE4D, PDE4DIP, PDE5A, PDS5A, PDXDC1, PDZD2, PER3, PGBD5, PHACTR1, PHC2, PHC3, PHF14, PHF7, PHTF1, PI4KA, PIAS1, PIBF1, PICALM, PIK3CA, PIK3CB, PIP4K2A, PIP4K2B, PIP5K1A, PITPNC1, PKD2, PKN2, PKNOX1, PKP4, PLA2G12A, PLCB1, PLCL1, PLCXD1, PLD3, PLEKHA5, PLPP1, PLPPR4, PMS1, POLR2F, POLR3A, POM121, POMK, POTEF, POU2F1, POU6F1, PPHLN1, PPM1E, PPM1L, PPP1R12A, PPP1R16B, PPP2R2B, PPP2R2C, PPP2R2D, PPP2R5C, PPP2R5E, PPP3CB, PPP3CC, PPP6R3, PRH1, PRICKLE1, PRICKLE2, PRKAR2A, PRKCA, PRKCB, PRKG1, PRKRA, PRPF3, PRR14L, PRRC2B, PSMD7, PSMG4, PTBP2, PTGES3, PTPN18, PTPN23, PTPRD, PTPRG, PTPRK, PTPRN2, PUM1, PUM2, PUM3, PUS7L, PWWP2A, PXK, QDPR, QKI, QPCTL, R3HDM1, R3HDM2, RAB11FIP3, RAB12, RAB18, RAB1A, RAB3GAP1, RAB5A, RAB6A, RAB6B, RAB7A, RABEP1, RABGAP1, RABGAP1L, RAD52, RAF1, RALGAPA1, RALYL, RAP1B, RAPGEF2, RAPGEF5, RASGRF2, RB1CC1, RBBP9, RBFOX1, RBFOX3, RBM14-RBM4, RBM23, RBM4, RBM41, RBM6, RBPJ, RBX1, RCAN2, REPS1, RERE, RESF1, RETREG1, REV1, REXO2, RFX3, RGS6, RGS7, RHBDL2, RHBDL3, RHEB, RHOQ, RIMS2, RNF11, RNF138, RNF170, RNF19A, RNGTT, ROBO2, ROCK2, RORA, RPAP2, RPH3A, RPRD1A, RPRD2, RPS6KA2, RPS6KA5, RPS6KC1, RPSA, RSRC1, RTN1, RTN3, RUFY2, RUNX1T1, RYR2, SAMD12, SCAF8, SCD5, SCIMP, SCMH1, SCN2A, SDCCAG8, SEC11C, SEC14L5, SEC24B, SELENOO, SENP6, SEPTIN7, SERGEF, SETD7, SGMS1, SGSM1, SH3BGRL, SH3BGRL2, SH3GL2, SH3GL3, SHANK2, SHISA9, SHOC2, SIK3, SIPA1L1, SIPA1L2, SLC14A1, SLC15A2, SLC1A2, SLC20A1, SLC22A23, SLC24A1, SLC24A2, SLC25A12, SLC25A16, SLC35D4, SLC35F1, SLC35F5, SLC39A10, SLC4A10, SLC4A8, SLC60A2, SLC8A1, SLC9B2, SMAP2, SMARCD2, SMYD3, SNED1, SNRNP40, SNRPD1, SNRPN, SNTG1, SOD2, SORBS1, SORBS2, SOS1, SOX5, SPARCL1, SPCS3, SPECC1, SPG11, SPG7, SPIRE1, SPOCK1, SPOCK2, SPOCK3, SPPL3, SPTBN1, SPTBN4, SREBF2, SRP19, SRPK2, SRSF4, SS18L1, SSBP2, SSH2, ST13, STAG1, STAG3, STARD9, STOX2, STRBP, STRN3, STXBP1, STXBP3, STXBP5, STXBP6, SUPT3H, SYMPK, SYN3, SYNE1, SYNGR1, SYT1, TAFA1, TAFA2, TAFA5, TANC1, TANC2, TAOK1, TAPBP, TATDN3, TBC1D23, TBL1XR1, TCERG1, TCF12, TCF4, TENM2, TENM4, TENT2, TESPA1, TFCP2, TFDP2, THEM4, THOC1, THRB, TIAM2, TIMM50, TJP1, TLK1, TM9SF2, TMEM108, TMEM132B, TMEM132D, TMEM178B, TMEM182, TMEM230, TMEM232, TMEM245, TMEM63A, TMOD3, TNIK, TNPO1, TNR, TNRC18, TNRC6A, TNRC6B, TOM1L1, TOM1L2, TOP2B, TOP3A, TOP6BL, TP53BP1, TPM3, TRAF3IP2, TRIM13, TRIP4, TRMT61B, TRNAU1AP, TRPS1, TSC22D1, TSLIG1, TSLIG3C, TTBK2, TTC1, TTC28, TTC3, TTC39B, TTC5, TTLL11, TTLL7, TUBGCP2, TUT4, TVP23A, UBA1, UBA3, UBAP2, UBE2H, UBE2K, UBE3C, UBE3D, UBR5, UBXN2B, UBXN4, UNC5C, UNC79, UNC80, UPP1, URGCP, USP33, USP34, USP4, USP48, USPL1, UTP6, UVSSA, VCPKMT, VOPP1, VPS13A, VPS36, VPS37A, VPS51, VWC2L, WASHC2C, WDFY3, WDR33, WDR7, WDR70, WDSUB1, WNK1, WWOX, XPA, XPO1, YIPF4, YLPM1, YTHDF3, YY1AP1, ZBTB20, ZBTB25, ZC3H15, ZCCHC17, ZCCHC7, ZDHHC20, ZFAND3, ZFX, ZFYVE28, ZHX3, ZMYND8, ZNF101, ZNF138, ZNF234, ZNF248, ZNF254, ZNF280D, ZNF292, ZNF320, ZNF337, ZNF33A, ZNF346, ZNF432, ZNF528, ZNF532, ZNF557, ZNF577, ZNF609, ZNF626, ZNF644, ZNF652, ZNF680, ZNF718, ZNF721, ZNF746, ZNF793, ZNF84, ZNF98, ZNG1E
Column: ALZ-21-e70452-s002.xlsx-Table_S18-Unnamed_6

Paper: PMC12238832 (part 5 of 11)
